Paper: PMC12481567
Gene lists read by software from the paper's tables and supplementary files (Rummagene). Names were converted to human gene symbols, whatever the organism studied; row order is not kept.

Column: EMIDDT-25-7-527.nxml-Table_1-Gene
Genes (14): TNFRSF1A, CXCR5, CTLA4, HLA-DRB1, CD40, SLAMF1, CLEC16A, TNFAIP3, IL7R, CCR5, CD226, CD58, TYK2, IRF8
